Source: Rummagene, which extracts columns of genes from supplementary tables. Genes are given as human symbols even where the study used another organism, and not in the table's order.

Genes (2047): A4GALT, AACS, AAK1, AARD, ABCA3, ABCA8, ABCC3, ABHD1, ABHD14B, ABHD2, ABTB2, ABTB3, ACAA2, ACAD9, ACADS, ACAN, ACAT1, ACAT2, ACBD7, ACE, ACKR5, ACLY, ACO2, ACOD1, ACOT11, ACOT9, ACOX1, ACOXL, ACP2, ACSL1, ACSL4, ACSS3, ACTN3, ACTR1B, ACYP1, ADA, ADAM10, ADAM19, ADAM33, ADAMTS17, ADAMTS2, ADAMTS20, ADAMTSL3, ADAMTSL5, ADCK1, ADCY1, ADCY10, ADCY2, ADCY8, ADCYAP1R1, ADGRB2, ADGRE1, ADGRE5, ADGRF3, ADGRF4, ADGRG2, ADGRG3, ADGRV1, ADORA1, ADRA2B, AEN, AFAP1L1, AGBL3, AGL, AGPAT4, AGTR1, AHCYL1, AHDC1, AHSA1, AHSP, AIMP2, AK1, AK4, AK8, AKAP3, AKNA, AKR1A1, ALAD, ALAS1, ALAS2, ALDH16A1, ALDH1B1, ALDH6A1, ALDH7A1, ALOX15, AMOTL1, AMPD3, AMT, ANGPTL1, ANGPTL2, ANGPTL3, ANGPTL7, ANKH, ANKRD49, ANLN, ANO1, ANO3, ANTXR1, ANXA1, ANXA6, AOAH, AOX1, AP1M1, AP3M1, APLF, APLP1, APMAP, APOBEC2, APOBEC3B, APOF, AQP11, ARHGAP22, ARHGAP35, ARHGEF10L, ARHGEF25, ARHGEF5, ARID5A, ARL11, ARL5B, ARMH1, ARPC1B, ARPC5L, ARRDC4, ART5, ASAP3, ASB1, ASB10, ASB15, ASB16, ASCL1, ASF1B, ASL, ASNS, ASPA, ASPN, ASS1, ASTN1, ATAD2B, ATF5, ATG2B, ATG4C, ATL2, ATOSA, ATP13A3, ATP2A1, ATP6V0A2, ATP8B4, ATPAF2, ATRN, AUH, AURKB, AVL9, AVP, AXIN2, B2M, B3GALT2, B3GNT2, B4GALNT1, BAIAP2L1, BAIAP2L2, BATF, BATF2, BAX, BCAT1, BCL2A1, BCL2L14, BCL2L15, BCL6, BCO2, BDH1, BEX1, BHLHA15, BHLHE41, BICD1, BLNK, BLOC1S4, BLVRA, BLZF1, BMF, BMP7, BMX, BNIP5, BOC, BOLL, BORCS6, BPHL, BRCA1, BRCA2, BRI3, BRINP2, BRIP1, BST2, BTBD17, BTBD19, BTBD2, BTK, BZW1, C11orf52, C11orf86, C11orf96, C11orf97, C12orf56, C14orf119, C14orf132, C14orf39, C1QL2, C1QTNF1, C1QTNF4, C1QTNF6, C1R, C1RL, C1S, C1orf115, C1orf210, C1orf53, C22orf39, C2CD3, C2orf69, C3, C3orf18, C7, C7orf57, CA11, CA2, CA3, CA5B, CA9, CAB39, CABLES1, CACNA1C, CACNA1S, CACNA2D1, CACNB1, CACNG1, CAD, CALCOCO1, CALHM6, CAMK2A, CAMK2B, CAMK2G, CAMKK1, CAMTA2, CAPG, CAPN8, CAPZA1, CARD6, CARF, CARNS1, CASKIN1, CASKIN2, CASP10, CASP3, CASP7, CASP8, CASP8AP2, CASS4, CAT, CATSPERE, CAVIN1, CBR3, CBX4, CBX6, CCDC149, CCDC158, CCDC17, CCDC181, CCDC186, CCDC28B, CCDC33, CCDC69, CCDC89, CCL26, CCNA1, CCNB1, CCND1, CCND2, CCND3, CCNL1, CCR1, CCR10, CCR2, CCR3, CCT2, CD14, CD163, CD180, CD2, CD200R1, CD248, CD274, CD300C, CD300LB, CD320, CD34, CD38, CD3D, CD3E, CD3G, CD40, CD52, CD53, CD68, CD74, CD79B, CD80, CD82, CD83, CD84, CD86, CD8A, CDC14A, CDC20, CDC25C, CDC42BPG, CDC42EP3, CDH13, CDH16, CDHR4, CDIP1, CDK3, CDKN2B, CEBPA, CEBPB, CEBPD, CEBPZ, CEMIP2, CENATAC, CENPE, CENPF, CENPH, CENPU, CENPW, CEP131, CEP290, CEP57L1, CEP63, CEP83, CEP85, CERS6, CFAP100, CFAP144, CFAP157, CFAP57, CFAP58, CFAP61, CFAP70, CFAP97, CFLAR, CGAS, CGREF1, CHADL, CHAF1A, CHD9, CHGA, CHI3L2, CHIT1, CHKA, CHRDL2, CHRNG, CHST8, CIITA, CIP2A, CIRBP, CKAP2, CKAP4, CKMT2, CLCF1, CLCN6, CLDN19, CLDN4, CLEC2B, CLEC3A, CLEC3B, CLEC4G, CLIC4, CLIC6, CLK1, CLMB, CLMN, CLSPN, CLYBL, CMKLR1, CNKSR1, CNN2, CNNM3, CNP, CNTNAP1, CNTROB, COA3, COL14A1, COL15A1, COL16A1, COL18A1, COL1A1, COL2A1, COL5A1, COL6A5, COL8A2, COLEC11, COMMD8, COMTD1, COQ10A, COQ2, COQ4, COTL1, COX6A2, COX7A1, COXFA4L3, CPAMD8, CPEB2, CPEB4, CPM, CPNE7, CPT1A, CPXM1, CPXM2, CRACDL, CRACR2A, CRAT, CREB1, CREBRF, CREG1, CRHR2, CRISPLD1, CRLF1, CROCC, CRTAC1, CRY1, CRY2, CRYAB, CRYL1, CSF1, CSF2RB, CSF3, CSRP1, CSTB, CTC1, CTDSP2, CTIF, CTLA4, CTPS1, CTRC, CTSF, CTSO, CUL7, CWC22, CWF19L2, CXCL10, CXCL11, CXXC5, CXorf38, CYB561, CYB561D1, CYB5R1, CYB5R3, CYBA, CYP1A1, CYP1A2, CYP1B1, CYP26B1, CYP27A1, CYP27B1, CYP2U1, CYP4B1, CYP7A1, CYSLTR1, CYTH3, CYTH4, CYTIP, CYTL1, D2HGDH, DAAM1, DAB2IP, DAPP1, DBN1, DBP, DBT, DCLRE1B, DCT, DCXR, DDB2, DDI2, DDIAS, DDIT3, DDRGK1, DDX60, DECR2, DENND2B, DENND2D, DENND5B, DEPDC1, DHCR24, DHRS1, DHRS7, DHRS7C, DHRS9, DHX32, DHX40, DHX58, DIO1, DIRAS3, DISP2, DKK2, DKKL1, DLL4, DLST, DNAAF10, DNAAF6, DNAH1, DNAH9, DNAI4, DNAI7, DNAJB13, DNAJB14, DNAJB9, DNAJC24, DNM1, DNM3, DNMT3A, DNPH1, DNTT, DOCK2, DOCK7, DOK3, DPF3, DPYD, DPYSL3, DQX1, DRAM1, DRAM2, DRC7, DRD2, DTD2, DTX3L, DUSP10, DUSP2, DUSP29, DUSP5, DUSP6, DYM, DYNLL1, DYNLT5, DYRK1B, DZANK1, E2F2, EAF2, EBP, ECEL1, ECHDC1, ECHDC2, EDAR, EDN1, EEPD1, EFCAB12, EFCC1, EFEMP2, EFNA2, EFNB1, EFS, EGFLAM, EGR1, EGR4, EHD2, EHD3, EHD4, EIF4E, EIF4EBP3, ELL2, ELL3, ELMOD2, ELOVL6, ELOVL7, EMC6, EMC9, EME1, EMG1, EMILIN3, EML1, EMP1, EMP2, EMP3, ENG, ENO3, ENPP2, ENPP4, ENTPD6, EPG5, EPHA2, EPHB1, EPHB4, EPN2, EPN3, ERBB2, ERCC5, ERCC6L, ERFE, ERG28, ERGIC1, ERI1, ERO1B, ERRFI1, ESPL1, ESR1, ESRRB, ETAA1, ETF1, ETNPPL, ETV7, EVI2B, EXD1, EXTL1, F13A1, F2, F2RL3, F5, FABP3, FADS6, FAM117B, FAM151B, FAM167B, FAM171A1, FAM180A, FAM222A, FAM237B, FAM3B, FAM43A, FAM53B, FAM78A, FANCE, FASN, FBLN5, FBLN7, FBN2, FBXL15, FBXO22, FBXO31, FBXO39, FBXO4, FCER1A, FCF1, FCN1, FCRL6, FDFT1, FEM1A, FERMT3, FERRY3, FETUB, FEZ1, FGD3, FGD6, FGF12, FGF16, FGFR1OP2, FHAD1, FHIP2A, FHL2, FIBP, FICD, FIRRM, FIS1, FITM1, FKBP11, FKBP14, FKRP, FKTN, FLACC1, FLNC, FLT1, FLT4, FLVCR1, FLVCR2, FMN1, FMO2, FNDC1, FOLR2, FOS, FOXC1, FOXD3, FOXJ1, FOXN2, FOXN3, FOXO1, FOXO3, FOXO6, FOXQ1, FPGS, FRRS1, FSCN1, FSCN2, FSD1L, FSD2, FUOM, FUS, FUT2, FUT4, FYB1, FYCO1, FZD1, FZD2, FZD4, FZD5, G0S2, GAA, GADD45A, GADD45B, GADD45G, GALK2, GALM, GALNT12, GALNT14, GALNT5, GAMT, GAR1, GAREM2, GATM, GBE1, GBP2, GBX1, GCAT, GCDH, GCFC2, GCK, GCKR, GCNT1, GDF15, GDF6, GDPD5, GFAP, GFRA3, GIMAP2, GIMAP8, GIPC1, GJB2, GJB3, GKN2, GLI1, GLIPR1, GLIPR2, GM2A, GMDS, GMPR, GNA13, GNA14, GNA15, GNG11, GNG7, GNL3, GNLY, GNPDA2, GORAB, GP9, GPATCH11, GPBAR1, GPBP1, GPD2, GPI, GPR141, GPR176, GPR19, GPR84, GPRC5A, GPRC5C, GPS1, GPX3, GPX7, GRB7, GRHL3, GRID2IP, GRIP1, GRM4, GSDMB, GSG1L, GSN, GSTM3, GSTO1, GTF3C6, GUCY2D, GUSB, GZMM, H2AZ1, HACD2, HACD4, HADH, HAGHL, HAPLN3, HAPLN4, HARBI1, HAVCR2, HBEGF, HBM, HDGFL3, HELB, HERC5, HERC6, HES1, HHLA2, HID1, HIF3A, HIPK1, HK2, HK3, HLA-DRA, HMGCR, HNRNPH1, HOATZ, HOGA1, HOXC6, HOXC8, HRC, HRG, HS3ST1, HSD17B10, HSD17B12, HSD17B13, HSD17B14, HSD17B6, HSH2D, HSPA12B, HSPA8, HSPB1, HSPD1, HSPE1, HSPH1, HUS1, HYI, ICAM1, ICAM2, ICAM5, ICOS, ID3, IER2, IFI30, IFI35, IFI6, IFIH1, IFNG, IFT140, IFT25, IFT56, IGFBP2, IGFBP3, IGFBP4, IGFBP6, IKBKE, IL10, IL10RA, IL12RB2, IL17D, IL17RB, IL18, IL18R1, IL18RAP, IL1A, IL1R2, IL27, IL27RA, IL33, IL33R, IL34, IL6, ILRUN, IMPDH1, INCA1, INPP5F, INPPL1, INSYN1, INTS13, IPO13, IQCF2, IQGAP1, IQSEC1, IQUB, IRF4, IRF8, IRF9, ISG20, ISM1, ISYNA1, ITGA5, ITGA7, ITGAL, ITGAM, ITGB4, ITIH4, ITIH5, ITPRID1, ITPRIP, ITPRIPL1, IVD, IZUMO4, JAK3, JAKMIP2, JAM2, JAML, JARID2, JHY, JMJD6, JPH4, JUNB, KANK2, KAT2A, KCNA5, KCNA7, KCNC4, KCNE3, KCNH5, KCNIP1, KCNJ13, KCNJ14, KCNJ2, KCNJ4, KCNK12, KCNMA1, KCNS1, KCNS3, KCP, KCTD17, KCTD4, KDF1, KDM4B, KDR, KHK, KIAA0586, KIAA2012, KIF19, KIF1C, KIF23, KIF2A, KIF3A, KIF4A, KIFC3, KLF10, KLF9, KLHDC1, KLHDC10, KLHDC3, KLHL38, KLHL6, KLHL8, KPTN, KRCC1, KRT14, KRT18, KRT4, KRT7, KRT8, KRT80, KRT85, KY, KYAT3, LAMB1, LAMB2, LAMB3, LAMB4, LAMP5, LAP3, LAX1, LAYN, LCMT2, LCN2, LCORL, LCP1, LCP2, LDHD, LDLRAP1, LEPR, LGALS1, LGALS3BP, LGI4, LHPP, LIMD1, LIN7A, LIN7C, LINGO1, LIPG, LITAF, LLGL2, LMNB2, LMO2, LMOD2, LMTK1, LMTK2, LOXL1, LPAR6, LPCAT3, LPIN1, LRG1, LRGUK, LRIF1, LRIG3, LRP1, LRP4, LRP8, LRR1, LRRC36, LRRC4B, LRRC51, LRRC58, LRRC66, LRRC70, LRRC8D, LRRC9, LRRN3, LRRN4CL, LTA4H, LTB4R, LTBP1, LTBP2, LTF, LY86, LYAR, LYL1, LYN, LYPD6B, LYRM2, LYVE1, LYZ, LZTFL1, MACROD1, MAFF, MAFG, MAGED1, MAGEL2, MAGI3, MAK, MALL, MALT1, MAMDC2, MAN1C1, MAN2B2, MAN2C1, MANF, MANSC1, MAP2K6, MAP3K19, MAP3K6, MAP3K7, MAP3K8, MAP4K2, MAP6, MAPDA, MAPK4, MARCKSL1, MARVELD2, MASP1, MASP2, MATCAP2, MATN4, MAVS, MCUB, MDK, ME3, MED24, MEOX1, MESP1, METTL22, METTL24, MFAP4, MFSD11, MGST3, MID1IP1, MIEF2, MIER1, MILR1, MIMS2, MINDY4, MINK1, MKNK1, MLST8, MLYCD, MMP15, MMP17, MMS22L, MND1, MNDA, MOB1A, MOB3C, MOCOS, MORC3, MOSPD2, MPHOSPH10, MPI, MPND, MPP3, MPP4, MPV17, MPZL2, MPZL3, MRC2, MRE11, MREG, MRO, MRPS7, MRTFA, MSC, MSMO1, MSRB1, MSS51, MTAP, MTARC1, MTARC2, MTBP, MTHFR, MTPN, MTR, MTRFR, MTURN, MTX3, MVK, MX1, MX2, MXD1, MYADML2, MYB, MYBL1, MYBPC1, MYBPC2, MYBPC3, MYBPH, MYCN, MYH13, MYH14, MYH4, MYH7, MYL10, MYL11, MYL3, MYLK3, MYLK4, MYO1C, MYO1F, MYO1G, MYO5A, MYOC, MYOZ3, MYRFL, MZB1, N4BP3, NADSYN1, NAGLU, NALF1, NANOS1, NAP1L1, NCALD, NCAPG, NCAPG2, NCBP1, NCBP2AS2, NCEH1, NCF4, NCMAP, NCOA2, NCOA4, NCOA7, NCOR2, NCSTN, NDC1, NDRG1, NDRG2, NDST1, NDUFA13, NDUFAF8, NDUFB9, NDUFS3, NDUFS7, NDUFV1, NEDD1, NEDD4L, NEIL1, NEK4, NELFCD, NEMF, NEO1, NET1, NEU3, NFASC, NFATC1, NFATC2, NFE2, NFE2L3, NFIA, NFIL3, NFIX, NHERF2, NHLRC2, NHSL1, NIBAN1, NID1, NINL, NKAIN1, NLRC5, NLRP3, NME5, NMI, NMRK2, NMT2, NOL8, NOSTRIN, NOX5, NPAS4, NPC2, NPL, NPM3, NPPC, NPRL3, NPTX2, NQO2, NR1D1, NR2F6, NR3C2, NR4A1, NR4A2, NR6A1, NRAP, NRCAM, NRG4, NRIP2, NRIP3, NRK, NRN1, NRN1L, NRTN, NT5C, NT5C2, NT5DC2, NT5DC3, NTF4, NTN4, NTSR2, NUAK1, NUAK2, NUFIP1, NUP54, NUPR1, NXN, NXNL1, NXPE4, NYNRIN, OAF, OASL, OAZ1, ODAD2, OGDHL, OGFOD3, OGN, OMD, ORAI3, ORC2, ORC3, ORMDL3, OSBPL1A, OSMR, OSTC, OSTM1, OTUB2, OVGP1, P2RY14, P2RY2, P2RY6, P4HA1, PACC1, PACSIN3, PALLD, PANX1, PAPLN, PAQR4, PARD3, PARP11, PARP12, PARP14, PARP15, PARP3, PARP4, PARP9, PARPBP, PARVA, PARVG, PAXBP1, PBX3, PBX4, PCBP2, PCCB, PCDH1, PCDH19, PCDHAC2, PCDHGA2, PCDHGA8, PCDHGA9, PCDHGB1, PCDHGB7, PCED1B, PCGF6, PCK1, PCK2, PCOLCE, PCSK1N, PCYOX1, PCYOX1L, PCYT1B, PCYT2, PDE4A, PDE7A, PDE8A, PDE9A, PDGFB, PDGFC, PDIA5, PDK2, PDK4, PDLIM3, PDXDC1, PDXP, PDZD2, PEDS1, PELI3, PEMT, PEPD, PER2, PER3, PEX16, PEX5, PFDN4, PFKFB3, PFKFB4, PGAM2, PGC, PGK1, PGM1, PGP, PGPEP1, PGS1, PHACTR1, PHF11, PHKA1, PHKA2, PHKB, PHKG1, PHLDA1, PHLDA3, PHLDB1, PIGA, PIGW, PIGY, PIH1D2, PIK3AP1, PIK3R5, PIM1, PIPOX, PKD1, PKM, PLA2G6, PLA2G7, PLAC8, PLAC9, PLCG2, PLEKHA4, PLEKHA6, PLEKHB1, PLEKHF1, PLEKHH3, PLG, PLIN5, PLK3, PLSCR1, PLXDC1, PMAIP1, PMEL, PML, PNMA1, PNMA8A, PNN, PNP, PNPT1, POC1A, POLE, POLH, POLR1D, PON3, POPDC2, POR, POU2AF1, PPARGC1B, PPCDC, PPFIBP2, PPIF, PPM1J, PPM1K, PPM1N, PPP1R15A, PPP1R1A, PPP1R1B, PPP1R3B, PPP1R3D, PPP1R3G, PPP4R3B, PRDM1, PRELID2, PRIMA1, PRIMPOL, PRKACA, PRKAG3, PRKD2, PRKDC, PROB1, PROCA1, PROM1, PRPF8, PRR15, PRRG4, PRRT4, PRSS33, PRSS36, PRSS55, PRSS8, PSAT1, PSMB8, PSMB9, PSMC3IP, PSMC5, PSMD12, PSPH, PTAFR, PTAR1, PTER, PTGER4, PTGES, PTGIR, PTGIS, PTGR3, PTPA, PTPMT1, PTPN14, PTPN22, PTPN6, PTPN7, PTPRB, PTPRC, PTPRCAP, PTPRD, PTPRF, PTPRQ, PUS10, PUS3, PUS7L, PWWP3B, PXN, PYCR1, PYGM, PYY, QPCT, QSER1, R3HCC1L, RAB21, RAB26, RAB27B, RAB3A, RAB3IP, RAB7B, RAB8B, RABEP2, RABEPK, RAC2, RAC3, RADIL, RAI2, RALGAPA2, RANGRF, RAP1GAP2, RASD1, RASGRF2, RASL11A, RASSF1, RASSF3, RASSF8, RBAK, RBKS, RBP5, RCAN1, RCSD1, RDH10, REC8, RECQL, REEP1, REEP2, REEP6, REL, REPS2, RESF1, RETN, RETREG1, RETSAT, REX1BD, RFLNA, RGCC, RGS1, RGS13, RGS14, RGS18, RGS2, RGS6, RGSL1, RHBDF2, RHBDL1, RHCG, RHEX, RHOJ, RIBC1, RICTOR, RIF1, RIPOR3, RLBP1, RLIG1, RMND5A, RNASE1, RNASEL, RND3, RNF103, RNF114, RNF123, RNF157, RNF19B, RNF2, RNF213, RNF24, RNF7, RNF8, ROGDI, ROR1, ROR2, RPAP3, RPF2, RPL3L, RRM2B, RRP7A, RSPH4A, RSRP1, RUNX1, RUNX3, RXRA, RXRG, S1PR5, SAMD12, SAMD14, SAMD15, SAMD9, SAP30BP, SASS6, SAYSD1, SBNO1, SBSPON, SCARB1, SCD, SCIMP, SCIN, SCLY, SCML2, SCML4, SCN1B, SCN2A, SCN2B, SCN3B, SCN4A, SCN7A, SCP2, SCUBE3, SDC1, SDC4, SDHB, SDR16C5, SDR42E1, SDSL, SEL1L3, SELL, SELP, SEMA3B, SEMA3G, SEMA4B, SEMA5A, SEMA7A, SENP6, SEPTIN7, SERINC2, SERPINA1, SERPINA5, SERPINA6, SERPINB1, SERPINB10, SERPINB6, SERPINB8, SERPINB9, SERPINE1, SERPINI1, SESN1, SETDB2, SETX, SF3B6, SFR1, SFRP5, SFTPD, SGCA, SGCD, SGK3, SGO2, SGSM3, SH2D1A, SH2D4B, SH2D6, SH3BGR, SH3BP4, SH3GLB2, SH3RF1, SH3RF2, SHISA3, SHMT2, SIAE, SIGLEC1, SIK3, SIKE1, SIM1, SIT1, SKA2, SLA, SLC11A1, SLC12A2, SLC12A7, SLC13A4, SLC16A1, SLC16A14, SLC16A3, SLC16A5, SLC19A1, SLC1A4, SLC22A1, SLC22A15, SLC22A17, SLC22A23, SLC22A3, SLC24A3, SLC25A19, SLC25A2, SLC25A25, SLC25A4, SLC27A1, SLC27A6, SLC29A1, SLC2A12, SLC2A4, SLC2A5, SLC2A6, SLC30A1, SLC30A3, SLC30A4, SLC35A1, SLC35A3, SLC35B4, SLC35D1, SLC35F1, SLC35F6, SLC35G2, SLC36A2, SLC36A3, SLC37A1, SLC37A2, SLC37A4, SLC38A1, SLC38A11, SLC38A3, SLC39A12, SLC39A2, SLC39A6, SLC41A3, SLC43A2, SLC44A2, SLC46A1, SLC46A3, SLC47A1, SLC48A1, SLC4A5, SLC5A2, SLC5A3, SLC60A1, SLC66A3, SLC6A9, SLC9A2, SLCO1A2, SLCO1C1, SLCO2A1, SLCO2B1, SLIT2, SLPI, SLX4, SMAD3, SMAD6, SMAD7, SMARCA5, SMC1A, SMC2, SMC3, SMCO1, SMNDC1, SMPD2, SMPDL3B, SMYD1, SMYD4, SNAI3, SNAP23, SNCG, SNRNP25, SNX10, SNX25, SNX33, SOCS1, SOCS3, SORL1, SORT1, SOSTDC1, SOWAHB, SP110, SP140, SP4, SPACA1, SPAG8, SPATA20, SPATA9, SPC25, SPDYC, SPECC1, SPEF1, SPG7, SPHK1, SPI1, SPINK5, SPINK7, SPNS2, SPOCK2, SPP1, SPRED3, SPSB2, SPSB3, SPTBN5, SREBF1, SREBF2, SRF, SRL, SRR, SRSF7, SSC4D, SSTR3, ST14, ST3GAL5, ST6GAL1, ST6GALNAC4, ST8SIA5, STAB1, STAC2, STAC3, STARD13, STARD3NL, STAT1, STAT2, STAU1, STC2, STIL, STING1, STIP1, STK38L, STMN1, STOM, STRA6, STRBP, STRC, STRN, STXBP2, STXBP6, SULT1C4, SUN1, SUOX, SUSD4, SYCP3, SYK, SYNC, SYPL2, SYT12, SYT13, SYT2, SYTL3, SYTL4, SZT2, TAC1, TAC4, TAF1B, TAF1C, TAF1D, TAF2, TAGAP, TANC1, TANC2, TANK, TAP1, TAPBP, TAPBPL, TARBP1, TBC1D15, TBC1D16, TBC1D17, TBC1D2, TBK1, TBL1XR1, TBXA2R, TCEAL7, TCF4, TCIRG1, TCTN2, TCTN3, TECR, TEF, TEK, TEKT2, TENM2, TENM4, TESK1, TEX30, TFF2, TFF3, TFRC, TGFB1I1, TGFB3, TGM1, THAP5, THEMIS, THEMIS2, THOP1, THRSP, THSD1, THSD4, THSD7A, TIAM1, TIE1, TIMD4, TIMP1, TINAGL1, TIPE1, TLE3, TLNRD1, TLR2, TMBIM1, TMC8, TMCC2, TMED1, TMED3, TMED8, TMEM102, TMEM106A, TMEM134, TMEM135, TMEM140, TMEM143, TMEM150A, TMEM151B, TMEM154, TMEM158, TMEM170B, TMEM176A, TMEM177, TMEM184A, TMEM214, TMEM225B, TMEM252, TMEM254, TMEM255B, TMEM266, TMEM33, TMEM38A, TMEM61, TMEM8B, TMEM9, TMEM92, TMEM94, TMT1B, TMTC3, TNFAIP3, TNFAIP6, TNFRSF12A, TNFRSF9, TNFSF12, TNFSF13B, TNFSF8, TNFSF9, TNK2, TNNC1, TNNC2, TNNI1, TOM1L2, TOMM34, TP53I11, TPBGL, TPCN2, TPI1, TPM1, TPR, TRA2A, TRAF1, TRAPPC5, TREM1, TREML2, TRIM14, TRIM21, TRIM56, TRIM7, TRIM72, TRMT10A, TRMT13, TRNP1, TRO, TRPA1, TRPM3, TRPM4, TRPV4, TSLIG3C, TSNAXIP1, TSPAN10, TSPAN11, TSPAN18, TSPAN2, TSPEAR, TSPO, TSSK6, TST, TTC39C, TTK, TTYH2, TUB, TUBA1B, TUBB2B, TUBB4A, TUBD1, TUBG2, TULP2, TWIST2, TXNDC9, TYW5, UACA, UBA7, UBALD2, UBE2D4, UBE2T, UBE2V2, UBE2W, UBE3C, UBR1, UCK2, UCN, UCP2, UFSP2, ULK1, UMODL1, UNC13B, UNC5B, UNC93B1, UQCRC1, URI1, UROS, USP15, USP28, USP37, USP5, USPL1, VAMP5, VASH1, VASH2, VAV1, VCAM1, VCPIP1, VDR, VMO1, VOPP1, VPS37D, VPS41, VSNL1, VWA8, VWF, WDCP, WDR13, WDR4, WDR49, WDR6, WDR86, WDR89, WFDC1, WFIKKN2, WNT10B, WNT5A, WSCD1, WSCD2, WT1, XIRP2, XPO1, YEATS4, YIF1A, YPEL2, ZBED5, ZBP1, ZBTB7C, ZC3H10, ZC3H11D, ZC3H7B, ZC3H8, ZC3HAV1, ZDBF2, ZDHHC14, ZDHHC15, ZER1, ZFAND2A, ZFHX2, ZFHX3, ZFP2, ZFP30, ZFYVE16, ZMYM6, ZNF146, ZNF182, ZNF197, ZNF300, ZNF326, ZNF358, ZNF362, ZNF397, ZNF469, ZNF473, ZNF484, ZNF541, ZNF546, ZNF570, ZNF596, ZNF622, ZNF624, ZNF648, ZNF672, ZNF683, ZNF891, ZNFX1, ZPBP, ZRANB2, ZSCAN2, ZSWIM7, ZUP1, ZWILCH
Column: 12711_2022_754_MOESM2_ESM.xlsx-Table_S30-Unnamed_19

Genes (7): ATP10D, CATSPER1, DNAJC10, FBXW11, GPNMB, NUP37, ST7L
Column: 12711_2022_754_MOESM2_ESM.xlsx-Table_S32-Unnamed_3

Paper: PMC9476355 (part 2 of 2)
